Paper: PMC3252372
Gene lists read by software from the paper's tables and supplementary files (Rummagene). Names were converted to human gene symbols, whatever the organism studied; row order is not kept.

Column: pone.0029907.s011.doc-0-Table_S6_Nkx2-1_target_genes_genes_included_in_Cancer_pathways_identified_by_IPA
Caption: targeted pathways at both stages, such as ‘mechanisms of cancer’ and ‘HGF signaling’ (Supplementary **Table S6**)  Nkx2-1 target genes genes included in Cancer pathways identified by IPA.(DOC)  Click here for additional data file
Genes (32): ADCY5, ADCY8, ARHGEF11, BCL2, BIRC3, BMP3, CDKN2C, E2F3, GAB2, GNAS, HRAS, JAK2, MAP3K7, MAPK10, MDM2, MYC, NFKB2, NLK, NOTCH1, PIK3CA, PIK3R1, PRKCH, PRKCQ, RABIF, RAP2B, RASGRF2, RBL1, RHOB, RHOC, RHOV, SRC, STK36

Column: pone.0029907.s011.doc-0-Table_S6_Nkx2-1_target_genes_genes_included_in_Cancer_pathways_identified_by_IPA_1
Genes (30): ADCY7, ADCY8, ARHGEF11, ATM, BMP7, CASP3, CDC25A, CTNNA2, DAXX, GNA11, GNAL, IRS1, JAK2, MAX, NCSTN, NFKBIA, PIAS2, PIK3C2G, PIK3R5, PRKAR2A, PRKCH, PRKCZ, PSEN2, PTCH2, RAC1, RAPGEF1, RASGRF1, RB1, RHOJ, RHOV

Column: pone.0029907.s011.doc-0-Table_S6_Nkx2-1_target_genes_genes_included_in_Cancer_pathways_identified_by_IPA_2
Genes (12): HRAS, MAP2K7, MAP3K11, MAP3K13, MAP3K7, MAP3K9, MAPK10, PIK3CA, PIK3R1, PRKCH, PRKCQ, PXN

Column: pone.0029907.s011.doc-0-Table_S6_Nkx2-1_target_genes_genes_included_in_Cancer_pathways_identified_by_IPA_3
Genes (11): IL6, MAP3K2, MAP3K8, MET, PIK3C2G, PIK3R5, PLCG2, PRKCH, PRKCZ, RAC1, RAPGEF1

Column: pone.0029907.s007.doc-0-Table_S2_Nkx2-1_target_genes_expressed_in_lung_development_and_correlated_to_NKX2-1_levels_in_human_lung_tumor_datasets
Caption: genes called ‘present’ in E11.5 lung epithelium, 374 genes are Nkx2-1 targets (p≤0.001) (Supplementary **Table S2**)  Nkx2-1 target genes expressed in lung development and correlated to NKX2-1 levels in human lung tumor datasets.(DOC)  Click here for additional data file
Genes (332): AASS, ABCE1, ACAD9, ACTG1, ACTN1, ACVR2A, ADA, AGPAT3, AHCYL1, AKAP8L, AKR1A1, AKTIP, ALCAM, ALK, ANGEL2, ANK1, ANKRD10, ANLN, AP3B1, AP4S1, APBB1, ARF6, ARHGAP45, ARIH1, ARL2BP, ARL4C, ARMCX2, ARPC1B, ASNS, ASXL1, ATF1, ATP13A1, ATP5F1C, ATP5MC2, B2M, BACH1, BAG1, BAG2, BCAP31, BCKDK, BCL2, BEX1, BLZF1, BNIP2, BPGM, BRD4, CACYBP, CAMLG, CANT1, CAPZB, CCDC80, CCKAR, CCNB1, CCNB2, CCNL2, CCT3, CD27, CD63, CDCA7L, CDK14, CDKN2C, CHAF1B, CHRAC1, CLCN3, CLK3, CLPTM1L, CNBP, COMMD2, COPB2, COX7A2, CPSF3, CREBBP, CRY2, CSDE1, CSTF2T, CSTF3, CTSD, CTSV, CYB561, CYB5R4, DAD1, DAG1, DAP3, DCTN5, DDB1, DDX21, DDX47, DDX51, DEK, DHRS1, DHRS7B, DNAJB11, DNAJC1, DNAJC10, DNAJC8, DPM2, DYNLL2, EDF1, EFNA4, EFNB2, EI24, EIF2B5, EIF4G1, EIF5, ELAVL1, ELOB, EMP1, ENTPD4, EPC1, ERBB3, ERH, ERO1A, ERO1B, FBXW5, FDX1, FGFR3, FKBP1A, FLT3, FOXA1, FTSJ3, FURIN, FXN, FZD2, GDI2, GLTP, GMNN, GNA11, GNG12, GORASP2, GPC1, GPC3, GPR37, GTF2H4, GUK1, GUSB, H2AJ, H2AX, H2AZ1, HACL2, HADHB, HAX1, HELB, HERC2, HGS, HMOX1, HRAS, HRC, HSD17B10, HSD17B12, HUWE1, IDE, IFT27, IMMP1L, INPP1, INTS3, JPT1, KIF11, KIF4A, KLC4, KLF9, LAMB1, LAPTM4A, LAS1L, LBP, LIMS1, LIN7C, LMNB1, LONP2, LPP, LRRC8A, MAFG, MAP3K11, MAP7, MAPK1, MCM2, METAP1, MFGE8, MLH1, MLLT3, MMP14, MRPL16, MRPL30, MRPL48, MRPL58, MRPS17, MRPS18A, MSH2, MVK, MXD4, MYBBP1A, MYO1D, MYO1E, NCAPH, NDUFA8, NDUFAF1, NDUFS3, NEDD4, NEDD8, NEK6, NFIB, NFYB, NFYC, NIPSNAP2, NISCH, NOL7, NONO, NOTCH1, NR6A1, NSMCE1, NUCKS1, NUDT19, ODC1, ORC2, ORMDL2, PARD3, PARP16, PAWR, PCBD1, PDK3, PFKM, PHF13, PHLDB2, PIGK, PIK3CA, PKM, PLD4, PLEC, POLR2C, PPM1A, PPP2R2B, PPTC7, PRDX1, PRDX6, PRPF19, PRPF38B, PSMA5, PSMC2, PSMD8, PSMD9, PTGES3, PTOV1, PTPN9, PTPRF, PUM2, PXN, R3HDM1, RAB25, RAB33B, RAB7A, RACGAP1, RAD50, RAE1, RANBP9, RAP2B, RBBP7, RCL1, REST, RFNG, RGS3, RHOB, RNASEH2B, ROCK1, RPIA, RPS11, RTL6, SART3, SCP2, SEL1L, SEMA4D, SF3A3, SFXN1, SLC25A1, SLC35B1, SLC38A2, SLC39A6, SLC39A8, SLC3A2, SLC6A13, SLTM, SMAD7, SMARCA5, SMC2, SNTA1, SOX2, SOX4, SP3, SPICE1, SPSB1, SRRM1, SRSF2, SSBP1, STT3A, SUCLA2, TBL3, TCF4, TCOF1, TES, TEX261, TFF1, TGFB2, THUMPD1, TMED4, TMPRSS2, TNPO2, TPP1, TRNT1, TSPAN6, TUBB, TXNL1, UBE2C, UBP1, UCK2, UPF3B, UPK3B, USP4, USP9X, VBP1, VPS26C, VPS35, VRK3, WARS1, WDR26, WLS, WNT10A, WRN, XPR1, YAP1, ZBTB22, ZC3H11A, ZFP90, ZKSCAN1, ZNF23

Column: pone.0029907.s007.doc-0-Table_S2_Nkx2-1_target_genes_expressed_in_lung_development_and_correlated_to_NKX2-1_levels_in_human_lung_tumor_datasets_5
Genes (178): ABR, ACOX1, ACTB, ADAM17, ADCY7, ADM, ADRB2, ALDH1A1, ANAPC5, ANK3, ANKH, ANLN, ANXA7, AQP1, ARIH2, ARL6IP1, ARRB1, ATM, ATP1A1, ATP6AP1, B4GALT3, BAG3, BLMH, BTD, CASP3, CAT, CAVIN1, CDK16, CENPA, CHORDC1, CKM, CLOCK, COL1A1, COL6A2, COPZ1, COQ9, CRELD2, CTSB, DAXX, DDX1, DDX47, DHX36, DHX40, DNPEP, DPEP1, DPM2, DPYSL3, DUS1L, ECH1, EFNB2, EIF2A, ENPP2, EPS8, ERCC5, EXOC8, F7, FARS2, FBXW2, FIP1L1, FKBP4, FRG1, G6PD, GADD45B, GGA2, GJA4, GLG1, GLUD1, GNA11, GPBP1, GPR12, GRID1, GRM8, GSS, HAUS3, HSPA4, HUWE1, IARS2, IDH2, IDH3A, IER3, IGFBP1, IL1R1, IL4R, INPP1, IRS1, ITGA6, ITM2A, KCNJ8, KPNB1, LAMP2, LAPTM5, LDB1, LOX, LPL, LY6E, MAX, MEIS1, MORC4, MPP1, MRPS25, MTPN, MYO1D, NCAPH, NFKBIA, NRP1, OAZ1, OGFR, ORC5, OSBPL9, PAFAH1B3, PDCD4, PDGFRA, PDHA1, PDZK1IP1, PEX6, PIAS2, PITPNA, PKD1, POSTN, PRKCZ, PRP4K, PSMD4, PSMD8, PTGIR, PTPA, PYGB, RAB10, RAB17, RAB24, RAC1, RARRES2, RASGRF1, RB1, RDX, REV3L, RGL2, RNASE4, RPL22, S100A13, SCGB1A1, SERPINF2, SLC25A4, SLC34A2, SLC41A1, SLC71A2, SLC7A2, SNAI2, SPICE1, SSPN, SSRP1, STAB1, STARD10, SUMO3, TADA1, TAF6, TCTA, TGFBI, TLE1, TM9SF2, TOLLIP, TOMM70, TOP1, TSPAN6, TSPYL4, TUBGCP3, UAP1, UBE2L3, VAPA, VLDLR, WARS1, WFDC2, XPO1, YY1, ZC3H15, ZKSCAN1, ZNF263, ZNF644, ZSCAN21
